Gene lists read by software from the paper's tables and supplementary files (Rummagene). Names were converted to human gene symbols, whatever the organism studied; row order is not kept.

Genes (9): MT-ATP6, MT-CO2, MT-ND2, MT-ND4, MT-CYB, MT-CO1, MT-ND1, MT-ND5, MT-CO3
Column: 12862_2016_Article_735.nxml--Unnamed_0; 12862_2016_735_MOESM5_ESM.xlsx-Additional_File_5-Gene
Caption: we tested for the presence of positive selected codons across the alignments. All comparisons (M**2**)  Site test of positive selectionATP6COX1COX2COX3CYTBND1ND2ND4ND5

Paper: PMC4994307
